Source: Rummagene, which extracts columns of genes from supplementary tables. Genes are given as human symbols even where the study used another organism, and not in the table's order.

Genes (9): CCR7, HLA-DPA1, NRP1, CD8B, CD79A, HLA-DRA, PTGS2, MS4A4A, VSIG4
Column: fonc-13-1007198.nxml--Immune_Cell
Caption: with the eight immune checkpoints (CD274, PDCD1, HAVCR2, CD96, KLRB1, IDO1, CD276, LAG3) ( **Table 2**)  Results of correlation between NUP205 and multiple immune-checkpoints based on TCGA databaseCD274PDCD1HAVCR2CD96KLRB1IDO1CD276LAG3

Genes (8): IDO1, CD274, HAVCR2, LAG3, CD276, CD96, KLRB1, PDCD1
Column: fonc-13-1007198.nxml--Checkpoint

Genes (16): HLA-DRA, PTGS2, NRP1, NOS2, CCR7, CD4, HLA-DPA1, HLA-DQB1, CD79A, ITGAM, CD163, VSIG4, CD8A, MS4A4A, CD8B, CD19
Column: fonc-13-1007198.pdf-6-Marker

Paper: PMC10240054
